Paper: PMC10331456
Source: Rummagene, which extracts columns of genes from supplementary tables. Genes are given as human symbols even where the study used another organism, and not in the table's order.

Column: tcr-12-06-1441.pdf-2-CMBL
Genes (7): ADAM15, EZR, GRINA, LAMTOR4, MAB21L4, QPRT, ST6GALNAC4

Column: tcr-12-06-1441-supplementary.pdf-1-Gene
Genes (26): ADAM15, AIFM1, ARFGEF1, ARMC1, CMBL, COPS5, DCTPP1, DERL1, DLG3, ELOC, EZR, GRINA, HSPA8, LAMTOR4, MAB21L4, MTFR1, NSF, PRDX1, PSME1, QPRT, RABIF, SDC1, SLC52A2, ST6GALNAC4, STIP1, TMEM70

Column: tcr-12-06-1441-supplementary.pdf-2-Gene
Genes (14): APOBEC3C, BCLAF1, BTBD6, BTG1, FGF7, LIMCH1, NFKBIA, PARP3, RPL31, RPL34, RPL4, RPS4X, RPS6, RPS8
